Gene lists read by software from the paper's tables and supplementary files (Rummagene). Names were converted to human gene symbols, whatever the organism studied; row order is not kept.

Genes (87): ABCA6, ACTR3C, ARF1, ARID1B, ATL3, BCL11B, BIRC2, BTBD9, CACFD1, CACNA1I, CELA3A, CELF4, CHD3, CHD8, CIT, CNTN4, CPSF1, CPSF6, CPSF7, CREBBP, CRELD1, CRLF3, DNAH2, DPY19L1, EIF3D, ESPN, FARP2, FOXO3, FOXP1, FSCB, GIPC3, GLDC, GRIA2, GRIK3, GRIN2B, H3-3A, HIVEP3, INSRR, KANSL3, KCNC2, KCNK6, KNDC1, KRABD2, LRRC4C, MBD5, MDGA1, MRPS25, MTHFR, MYBPC2, NKIRAS2, NOS2, PCDHGA8, PCDHGB4, PCSK6, PHC3, PIM1, PLA2G6, PLEKHH2, PRKCB, RBM15, RFPL4B, RPS15, SCAF4, SCARA3, SF3A2, SLC15A2, SLFN14, SP2, SSR2, STRN, STXBP1, TAAR5, TANC2, TAOK2, TBL3, TIMELESS, TLN1, TLN2, TNFSF14, UBE2R2, UBR4, VPS11, VPS18, VWF, WDR88, ZBTB5, ZNF366
Column: 41598_2020_79412_MOESM1_ESM.xlsx-supplementary_table_2-Unnamed_4
Caption: damaging by SIFT and variants with CADD score > 20 (Additional file 1; Table **S1**)  Supplementary Information 1

Genes (2449): A2M, AADAC, AASS, ABCA1, ABCA12, ABCA13, ABCA2, ABCA4, ABCA6, ABCA7, ABCB9, ABCC12, ABCC2, ABCC4, ABCC5, ABCD3, ABCF1, ABCG1, ABCG2, ABHD12, ABHD8, ABL1, ABL2, ABR, ACACB, ACAD10, ACAD11, ACADVL, ACAN, ACER2, ACHE, ACIN1, ACLY, ACOT11, ACOT2, ACOT7, ACSM5, ACTB, ACTC1, ACTN4, ACTR3C, ACTR6, ACTRT3, ADA2, ADAD1, ADAM15, ADAM18, ADAM2, ADAMTS7, ADAMTSL5, ADCK2, ADCY3, ADCY5, ADD3, ADGRB1, ADGRE1, ADGRE2, ADGRL1, ADGRL2, ADGRV1, ADH1B, ADPRHL1, ADSS2, AEBP2, AFAP1L1, AFDN, AFF1, AFG2A, AGAP1, AGAP2, AGGF1, AGK, AGO1, AGO4, AGPAT5, AGTRAP, AHCYL1, AHDC1, AHI1, AHNAK, AHNAK2, AKAP1, AKAP10, AKAP4, AKAP7, AKAP9, AKIRIN2, AKNA, AKR1C2, AKR1D1, ALDH18A1, ALDH1L1, ALDH5A1, ALG13, ALMS1, ALOX15B, ALS2, AMBP, AMBRA1, AMFR, AMH, AMIGO2, AMOTL1, AMPD2, AMY2B, ANAPC2, ANGEL1, ANGPT2, ANGPTL4, ANK2, ANK3, ANKEF1, ANKHD1, ANKRD13B, ANKRD17, ANKRD27, ANKRD30A, ANKRD30B, ANKRD36C, ANKRD52, ANKRD66, ANO3, ANO5, ANO6, ANO9, ANTXR1, ANTXR2, ANXA2, AOC3, AP1G1, AP2M1, AP3B2, AP3D1, AP4E1, APAF1, APBA1, APEX1, APOB, APOBR, APOL4, APTX, AQR, AREL1, ARF1, ARFGAP2, ARHGAP22, ARHGAP30, ARHGAP32, ARHGAP39, ARHGAP44, ARHGAP45, ARHGAP5, ARHGEF1, ARHGEF11, ARHGEF16, ARHGEF2, ARHGEF3, ARHGEF4, ARHGEF5, ARID1B, ARID2, ARMC2, ARMC3, ARPC4-TTLL3, ARSK, ARVCF, ASAP2, ASB1, ASB14, ASB15, ASB17, ASB4, ASGR2, ASIC3, ASIC5, ASL, ASMT, ASPHD2, ASPM, ASPSCR1, ASXL3, ATAD1, ATF2, ATF5, ATF7IP2, ATG2A, ATG9B, ATL3, ATOSB, ATP10A, ATP10B, ATP11B, ATP1A1, ATP1A3, ATP1A4, ATP1B1, ATP2A1, ATP2B4, ATP4A, ATP6V1A, ATP8A1, ATP8B1, ATP8B2, ATR, ATRNL1, AXL, AZGP1, B3GNT3, BAGE3, BAIAP2L1, BAP1, BAZ1A, BAZ1B, BCCIP, BCHE, BCL11A, BCL11B, BCL9L, BCLAF1, BCO1, BEND3, BEST2, BEST3, BICDL2, BICRAL, BIRC2, BIRC3, BIRC6, BLTP1, BLTP3A, BMP3, BNC1, BNIP5, BOD1L1, BPIFC, BPNT1, BPTF, BRAF, BRCA1, BRCA2, BRD4, BRD9, BRF1, BRPF1, BRPF3, BRSK1, BRSK2, BST2, BTBD8, BTBD9, BTN1A1, BTRC, BZW2, C10orf53, C10orf71, C1orf53, C2CD3, C2orf42, C3, C4BPB, C9orf57, CA3, CA5A, CABIN1, CABP7, CACFD1, CACHD1, CACNA1C, CACNA1D, CACNA1E, CACNA1H, CACNA1I, CACNA1S, CACNA2D1, CACNA2D3, CACNG2, CAD, CADM1, CALML6, CAMK1D, CAMK2A, CAND2, CANX, CAPN12, CAPN8, CAPRIN2, CARD10, CARD11, CARMIL2, CARS2, CASP1, CASP2, CASP8AP2, CASR, CAT, CATSPER4, CATSPERG, CAVIN4, CBL, CBX4, CC2D1A, CCAR2, CCDC116, CCDC126, CCDC171, CCDC183, CCDC184, CCDC27, CCDC28B, CCDC40, CCDC6, CCDC87, CCDC88C, CCDC90B, CCHCR1, CCL5, CCNB1, CCNI, CCNJL, CCPG1, CCR7, CCSER1, CCSER2, CCT4, CCT6B, CD151, CD163L1, CD44, CD59, CD79A, CD79B, CD81, CDC14A, CDC27, CDC42BPA, CDC42BPB, CDC42BPG, CDC42EP2, CDC7, CDH13, CDH23, CDH24, CDHR2, CDK13, CDK19, CDK20, CDKN2A, CDON, CEBPG, CECR2, CELA3A, CELF4, CELSR1, CELSR3, CENATAC, CEP135, CEP162, CEP164, CEP170B, CEP192, CEP350, CERS2, CERS6, CERT1, CES2, CFAP100, CFAP410, CFAP43, CFAP91, CGNL1, CHD2, CHD3, CHD4, CHD5, CHD7, CHD8, CHD9, CHERP, CHKB, CHML, CHMP1A, CHMP2A, CHPF2, CHPT1, CHRFAM7A, CHRM1, CHRM3, CHRNA7, CHRNB1, CHRNG, CHURC1-FNTB, CIBAR2, CIC, CIMIP2C, CISH, CIT, CLASP1, CLASP2, CLCA2, CLCA4, CLCN3, CLCN7, CLCNKA, CLCNKB, CLEC18B, CLIP2, CLP1, CMAS, CMPK2, CMTM1, CNGA3, CNGB1, CNGB3, CNKSR3, CNN1, CNP, CNR2, CNTN4, CNTNAP3, CNTNAP3B, CNTNAP4, COBL, COL18A1, COL1A2, COL20A1, COL23A1, COL26A1, COL27A1, COL5A2, COL5A3, COL6A6, COL8A2, COLEC12, COP1, COPA, COPZ1, COQ3, CORO1A, CPA1, CPA3, CPAMD8, CPD, CPPED1, CPS1, CPSF1, CPSF2, CPSF3, CPSF6, CPSF7, CPXM1, CPZ, CR1L, CRACDL, CRB1, CRB2, CREBBP, CRELD1, CRIP2, CRLF3, CRTC3, CRY2, CRYBA2, CRYBG2, CRYZL1, CSF1, CSF2RB, CSMD1, CSNK1E, CSNK2A1, CSPG4, CST9, CSTA, CTCF, CTNNB1, CTNNBIP1, CTR9, CTTN, CUL3, CUL7, CUL9, CUX1, CUX2, CXXC5, CYB5B, CYP26A1, CYP26B1, CYP27B1, CYP2A13, CYP2C9, CYP3A43, CYP3A7, CYP4Z1, DAB2, DAB2IP, DACT1, DAG1, DAGLB, DAP3, DAZAP2, DBF4B, DBR1, DBX2, DCAF4, DCAF4L2, DCAF5, DCDC2B, DCLK1, DDA1, DDC, DDX17, DDX20, DDX23, DDX5, DDX50, DEAF1, DENND2C, DENND4A, DENND4C, DENND5A, DENND6A, DENR, DEPTOR, DFFB, DGAT1, DHCR7, DHDDS, DHX15, DHX29, DHX57, DHX9, DIAPH1, DICER1, DIDO1, DIP2A, DIP2B, DIS3, DIS3L2, DISC1, DLC1, DLEC1, DLG2, DLGAP1, DLGAP2, DLK1, DLX3, DMBX1, DMPK, DMRT2, DMTN, DMXL2, DNA2, DNAAF1, DNAH1, DNAH10, DNAH11, DNAH17, DNAH2, DNAH7, DNAH9, DNAJB5, DNAJC13, DNAJC27, DNHD1, DNMBP, DNMT3A, DNTT, DOCK5, DOCK7, DOT1L, DPP3, DPY19L1, DPY19L3, DRC2, DSC1, DSCAML1, DSG2, DSG4, DSPP, DST, DTHD1, DTX1, DUOX1, DUOX2, DUS1L, DUSP11, DUSP14, DUT, DYNC1H1, DYNC1LI2, DYRK1A, DYSF, DZIP3, EBAG9, EBPL, ECE1, ECI1, ECSIT, ECT2, EDIL3, EDRF1, EEF1A2, EEF2, EEF2KMT, EFNA2, EFR3A, EGFR, EGLN2, EGR3, EHD2, EID1, EIF2AK2, EIF2B5, EIF3B, EIF3D, EIF3J, EIF4G1, EIF4G2, ELAVL3, ELFN1, ELOVL1, ELSPBP1, EMC3, EMC4, EMCN, EMILIN1, EML5, EMSY, EMX2, ENAM, ENC1, ENO4, ENPP2, ENTREP3, EP300, EPHB1, EPHB2, EPHX2, EPHX4, EPN1, EPN2, EPOP, EPPK1, ERBIN, ERCC6, ERI1, ERICH1, ERICH3, ERLEC1, ERLIN2, ERMARD, ERN2, ERP44, ESPN, ESS2, ESYT1, ESYT2, ETFB, ETNK2, ETV1, ETV2, ETV6, EVC2, EVPL, EXD2, EXOC1, EXOC2, EXOC5, EXOG, EXOSC10, EXPH5, EXT1, EXT2, EXTL1, EYA1, F5, FABP4, FAF2, FAM120B, FAM151A, FAM168B, FAM171A2, FAM177A1, FAM180B, FAM184B, FAM193A, FAM222A, FAM81B, FAM91A1, FANCA, FAP, FARP2, FASN, FASTKD3, FAT1, FAT2, FAT3, FAT4, FBH1, FBLIM1, FBLN5, FBN1, FBN3, FBXL6, FBXO11, FBXO4, FBXO43, FBXW10, FBXW11, FCAR, FCHSD2, FCRL6, FDFT1, FEZF2, FFAR1, FFAR3, FGD3, FGD6, FGF2, FHIP1B, FHOD3, FIG4, FLCN, FLG, FLG2, FLII, FLNB, FLRT1, FLT1, FLVCR1, FMNL2, FMOD, FN1, FNBP1L, FOCAD, FOXD3, FOXO3, FOXP1, FOXP2, FREM2, FREM3, FRG1, FRG2B, FRMD5, FRY, FSCB, FSHB, FTCD, FURIN, G3BP1, G3BP2, G6PC2, GABBR1, GABBR2, GABRA1, GABRB2, GABRB3, GABRG1, GABRG2, GADD45B, GAL3ST1, GALNT17, GALNT3, GALNT7, GALNT9, GALNTL5, GANAB, GANC, GAPVD1, GAREM2, GARNL3, GAS2L2, GATA4, GBA2, GBP6, GBP7, GCGR, GCM2, GCOM1, GDE1, GDF5, GEMIN6, GFM2, GGNBP2, GGT7, GH1, GIGYF2, GIMAP8, GIPC3, GIPR, GIT1, GIT2, GJA10, GLCCI1, GLDC, GLDN, GLI3, GLI4, GLOD4, GLT1D1, GLUD1, GLUL, GLYAT, GLYCTK, GMCL1, GMPPB, GNAI1, GNAO1, GNAS, GNB2, GNB4, GNB5, GNPDA1, GNPDA2, GNPTAB, GNPTG, GOLGA3, GOLGA4, GOLGA5, GOLGA6B, GOLGA6L1, GOLGA6L2, GON4L, GOPC, GORAB, GORASP2, GPATCH8, GPBP1, GPC5, GPCPD1, GPLD1, GPN3, GPR139, GPRIN3, GPS1, GPSM1, GRAMD2B, GRAP2, GRB10, GRIA1, GRIA2, GRID2, GRIK1, GRIK3, GRIK4, GRIK5, GRIN2B, GRK3, GRK4, GRM7, GRN, GSAP, GSG1, GSK3B, GSKIP, GSTP1, GSTT2, GTF2H1, GTF2H2C, GTF3C1, GTPBP4, GUCY1A1, GUCY2C, GYPE, GZMM, H2AC8, H2AZ2, H2BC11, H3-3A, H3C8, HADHA, HAUS1, HCAR1, HCN2, HCN4, HDAC1, HDAC9, HDGFL2, HDLBP, HEATR5B, HECTD1, HECTD4, HECW2, HEG1, HELLS, HELQ, HEPACAM, HERC1, HERC2, HERC6, HES7, HEXD, HEY1, HGF, HID1, HIGD2A, HIPK4, HIRA, HIVEP3, HKDC1, HLA-DQB2, HLA-E, HMBS, HMCN1, HMGA1, HMGCS2, HMGXB3, HNRNPCL1, HNRNPD, HNRNPF, HNRNPLL, HNRNPR, HNRNPU, HNRNPUL1, HOXB7, HOXC6, HPCA, HPF1, HPS6, HRH2, HRNR, HS3ST3B1, HSD17B8, HSPA12A, HSPA13, HSPA4, HSPB2, HSPG2, HTATIP2, HTR1D, HUNK, HUWE1, HYDIN, IARS1, ICA1, ICA1L, ICAM3, ICE1, IDH3G, IFI30, IFIH1, IFITM1, IFNA4, IFNLR1, IGFN1, IGSF3, IKBIP, IKBKB, IKZF2, IL20RA, IL27RA, IL33R, IL3RA, ILF2, INCA1, ING5, INIP, INPP4A, INSIG1, INSR, INSRR, INTS6, INTS7, IPO11, IPO8, IQCC, IQCE, IQSEC2, IRAG2, IRS1, ISY1-RAB43, ITFG2, ITGA2B, ITGA5, ITGA7, ITGA8, ITGAL, ITGAV, ITGB3, ITGB3BP, ITGB7, ITIH3, ITK, ITPK1, ITPR3, ITSN1, ITSN2, IWS1, IYD, JADE1, JADE2, JAKMIP1, JDP2, JMJD1C, JSRP1, KANK1, KANSL3, KARS1, KAT2A, KAT2B, KATNAL2, KAZN, KBTBD13, KBTBD4, KCNA4, KCNC1, KCNC2, KCNH3, KCNH7, KCNH8, KCNJ15, KCNK6, KCNMA1, KCNS1, KCNT2, KCTD20, KCTD6, KDF1, KDM2A, KDM2B, KDM3A, KDM4B, KDM5B, KDM5C, KDM6B, KDR, KIAA0232, KIAA0586, KIAA1958, KIF13B, KIF14, KIF18A, KIF19, KIF21A, KIF21B, KIF24, KIF25, KIF2C, KIF3C, KIF5A, KIFC3, KIRREL3, KLF16, KLF17, KLHDC10, KLHL12, KLHL14, KLHL17, KLHL25, KLHL28, KLHL6, KLK1, KMT2A, KMT2B, KMT2C, KMT2D, KMT5B, KNDC1, KNG1, KNL1, KPNA1, KPRP, KRABD2, KRABD3, KRT16, KRT25, KRT34, KRT7, KRT75, KRT77, KRT80, KRT81, KRT82, KRTAP10-10, KRTAP10-6, KRTAP10-7, KRTAP5-1, KRTAP5-4, KRTAP9-3, KYAT3, L1TD1, L3MBTL1, LAMA1, LAMA2, LAMA4, LAMB1, LAMB2, LAMB3, LAMB4, LAMC3, LAMP3, LATS1, LBR, LCA5, LCE1B, LCN10, LCORL, LDHD, LEF1, LEMD3, LEO1, LETM1, LGALS3BP, LHFPL3, LIMK1, LIPT2, LIX1, LLGL2, LMAN1L, LMNTD1, LMTK2, LNX1, LOC102724428, LOXL1, LRCH4, LRFN3, LRFN5, LRP1, LRP11, LRP2, LRP5, LRPAP1, LRRC14, LRRC18, LRRC19, LRRC37A2, LRRC40, LRRC4C, LRRC8E, LRRCC1, LRRIQ4, LRRK1, LRRTM2, LRSAM1, LSM14A, LSMEM2, LTK, LTN1, LUC7L2, LY75-CD302, LYSMD1, LYST, LZTR1, MACC1, MACF1, MAD1L1, MADD, MAGEA12, MAGI1, MAJIN, MAK, MAN2B1, MANBA, MANSC1, MAOA, MAP1B, MAP2K1, MAP2K3, MAP2K5, MAP2K7, MAP3K10, MAP3K11, MAP3K20, MAP4, MAP4K1, MAP4K3, MAPK3, MAPK8IP1, MAPK8IP3, MARF1, MARK2, MARK3, MASP1, MAST1, MAST2, MAU2, MBD2, MBD4, MBD5, MBD6, MBNL1, MCAM, MCCC2, MCF2L2, MCFD2, MCM4, MCM6, MCM7, MCPH1, MDC1, MDGA1, MDM2, MDN1, ME1, ME3, MECOM, MED12L, MED13L, MED21, MED4, MEF2C, MEF2D, MEGF10, MEGF11, MEGF8, MEIS3, MEMO1, MERTK, MET, METTL14, METTL16, METTL17, METTL26, MFN1, MFRP, MFSD12, MGAM, MGAT4B, MGAT4C, MGAT5B, MIA3, MIB1, MIB2, MICAL2, MIDN, MIMS1, MINK1, MKI67, MKS1, MKX, MLANA, MLH1, MMAB, MMP1, MMP15, MMP16, MMP21, MMP3, MMP8, MMRN1, MMS22L, MOB4, MOCS1, MOGS, MON1B, MON2, MORC3, MOXD1, MPHOSPH8, MPI, MPO, MR1, MRPL21, MRPL24, MRPL4, MRPS25, MRPS5, MRRF, MRTFA, MS4A6A, MSANTD2, MSANTD3, MSH2, MSH5, MST1R, MTBP, MTCL2, MTCL3, MTERF4, MTF2, MTHFR, MTMR2, MTMR6, MTR, MUC12, MUC13, MUC16, MUC17, MUC2, MUC4, MUC5B, MUC6, MVK, MYB, MYBPC2, MYCBP2, MYH10, MYH11, MYH14, MYH2, MYH3, MYH9, MYLK3, MYLK4, MYNN, MYO15A, MYO18B, MYO1C, MYO1D, MYO1E, MYO1G, MYO5A, MYO5C, MYO6, MYO7B, MYOCD, MYORG, MYRIP, MYSM1, MYT1L, N4BP1, N4BP2, NAA15, NABP2, NACA, NACC1, NARF, NAV2, NAV3, NAXD, NBEA, NBEAL2, NBPF1, NBPF10, NBPF20, NCAN, NCDN, NCKAP1, NCOA1, NCOA6, NCOR2, NDNF, NDRG3, NDST2, NDST4, NDUFA13, NDUFB2, NEB, NEBL, NEK1, NEK10, NEK2, NEMF, NF1, NFASC, NFATC1, NFATC2IP, NFATC4, NFIA, NFIB, NFIL3, NFXL1, NFYA, NHSL1, NHSL3, NIBAN2, NIFK, NINL, NIPAL2, NIPBL, NISCH, NKIRAS2, NLGN1, NLGN2, NLRC4, NLRP1, NLRP12, NLRP3, NLRP5, NLRP7, NLRX1, NMD3, NME9, NMNAT3, NMT2, NOC2L, NOC4L, NOL10, NOL6, NOMO3, NOS2, NOS3, NOTCH1, NOTCH2, NOTCH3, NOXO1, NPAS3, NPDC1, NPFFR2, NPIPA5, NPIPB15, NPIPB4, NPIPB5, NPIPB8, NPRL3, NPTXR, NR1H2, NR2F1, NR3C2, NRAP, NRG3, NRG4, NRXN1, NRXN3, NSD1, NSUN7, NT5C3A, NT5C3B, NT5DC2, NTMT2, NTN5, NTNG1, NTRK2, NTRK3, NUAK1, NUB1, NUCB2, NUDCD1, NUDT6, NUMA1, NUMB, NUP133, NUP153, NUP188, NUP210, NUP88, NUTM1, NXPE4, NYNRIN, OAF, OBSCN, OCIAD1, OGDH, OLFM3, ONECUT1, OPLAH, OPRK1, OPRL1, OR11L1, OR13C2, OR1L1, OR2B11, OR2T1, OR2T10, OR4C16, OR4C46, OR52E8, OR52I2, OR52M1, OR5B21, OR5M9, OR5T3, OR6B3, OR6C3, OR6Q1, OR6V1, OR6X1, ORC4, OSBP2, OSBPL5, OSBPL9, OTOGL, OTOP3, OXA1L, OXR1, P2RX1, P2RX5, P4HA2, PABPC1, PACRGL, PACS1, PACS2, PAFAH1B2, PAFAH1B3, PAIP1, PAK1IP1, PAK6, PALM3, PAN2, PANK2, PANX2, PAPOLG, PAPPA, PAPSS2, PARD3B, PARN, PARP2, PARP4, PASK, PBX1, PBX3, PBX4, PC, PCARE, PCDH1, PCDH17, PCDH7, PCDHA11, PCDHA13, PCDHA2, PCDHA5, PCDHA8, PCDHB13, PCDHB15, PCDHB16, PCDHB4, PCDHB6, PCDHB7, PCDHGA10, PCDHGA3, PCDHGA8, PCDHGB4, PCK1, PCM1, PCNT, PCSK6, PCTP, PCYOX1, PCYT1A, PDCD6, PDE11A, PDE1B, PDE4DIP, PDE6C, PDIA6, PDIK1L, PDSS1, PDSS2, PDXDC1, PDZD2, PDZRN4, PEAR1, PEG10, PELI1, PER1, PERM1, PERP, PEX11B, PEX5L, PFKP, PGBD2, PGCKA1, PGLYRP2, PGRMC2, PGS1, PHC3, PHF2, PHIP, PHLDA2, PHRF1, PI16, PI4KA, PIAS1, PIEZO2, PIGR, PIK3C2A, PIK3R2, PIKFYVE, PIM1, PINK1, PITRM1, PITX1, PIWIL3, PIWIL4, PKD1, PKD1L1, PKD2L1, PKDREJ, PKHD1, PKHD1L1, PKN1, PLA2G6, PLAAT3, PLAC8L1, PLCD4, PLCG2, PLCH1, PLD5, PLEKHA1, PLEKHA4, PLEKHA8, PLEKHG1, PLEKHG2, PLEKHH2, PLG, PLOD2, PLTP, PLVAP, PLXNA1, PLXNA3, PLXNB1, PLXNB2, PM20D1, PML, PMS1, PNISR, PNPLA7, PODXL2, POFUT4, POGLUT2, POGZ, POLA2, POLE, POLQ, POLR1C, POTEB2, POTEH, POU6F1, PPAN, PPAN-P2RY11, PPDPF, PPIP5K2, PPL, PPM1A, PPM1B, PPM1D, PPM1E, PPP1R15B, PPP1R26, PPP1R35, PPP1R3A, PPP2R1B, PPP2R5D, PPP5C, PPRC1, PRAME, PRAMEF1, PRAMEF12, PRAMEF4, PRCP, PRDM15, PRDM16, PRDM4, PRDM7, PRDM9, PRDX6, PREX1, PRG4, PRKAR1B, PRKCA, PRKCB, PRKCG, PRKD1, PRKD2, PRKDC, PROB1, PROKR2, PROS1, PRP4K, PRPF18, PRPF19, PRPF39, PRPF40A, PRPF8, PRPSAP2, PRR23A, PRR23C, PRRC2C, PRUNE2, PSD4, PSMB4, PSMC4, PSMC5, PSMD12, PSMD3, PSMD8, PSME2, PSME4, PSMG4, PSPN, PTAR1, PTBP2, PTEN, PTGER4, PTGES, PTGFRN, PTGR1, PTH1R, PTK2B, PTK7, PTMS, PTP4A2, PTPN11, PTPN13, PTPN14, PTPN7, PTPRB, PTPRF, PTPRG, PTPRR, PTPRZ1, PUM1, PUS3, PUS7, PWWP2A, PXDN, PXDNL, PYGL, PYHIN1, PYROXD1, QPCTL, QSOX2, QTGAL, QTRT2, RAB2A, RAB40B, RAB43, RABEP1, RAD51, RAD51D, RAD54L2, RAD9B, RAET1G, RAI1, RAI14, RANBP2, RANBP3L, RANBP9, RAPGEF2, RAPGEF4, RARA, RASA4, RASAL1, RASEF, RB1, RBBP5, RBFOX2, RBM12, RBM14, RBM15, RBM27, RBM33, RBM48, RBM8A, RBMX, RBSN, RC3H1, RCN3, RCOR2, RDH8, RELN, REM2, REPIN1, RERE, RETN, RETREG2, REV3L, REXO1, RFC5, RFPL1, RFPL4AL1, RFPL4B, RFX1, RFX2, RFX7, RFX8, RGMA, RGPD3, RGS12, RGS3, RGS6, RHBDL3, RHOBTB2, RHOT2, RIC1, RIC8A, RIC8B, RICTOR, RIGI, RIMBP3, RIN2, RMDN3, RNASE11, RNF139, RNF151, RNF167, RNF19A, RNF213, RNF214, RNF216, RNF25, RNF38, RNF6, RNFT2, RNMT, RNPC3, RNPEPL1, ROBO3, ROBO4, RORA, RORB, RORC, ROS1, RP1L1, RP9, RPAP1, RPF1, RPGRIP1L, RPL14, RPL21, RPL29, RPS15, RPS5, RPS6KA1, RRAGC, RRAS, RRP12, RRP8, RSF1, RTF1, RTP2, RTP5, RUFY1, RUFY2, RUFY3, RUSC1, RUSC2, RUVBL1, RYR1, RYR2, RYR3, S100A1, SACK1C, SACS, SAMD7, SART3, SASH1, SATB1, SAXO6, SBF1, SBF2, SCAF1, SCAF4, SCARA3, SCARB2, SCG2, SCN11A, SCN1A, SCN2A, SCN3A, SCN4A, SCN7A, SCNN1D, SCNN1G, SCRIB, SCRN2, SCUBE1, SCUBE2, SCYL2, SCYL3, SDC3, SDHA, SDK1, SDK2, SEC14L1, SEC14L5, SEC16B, SEC22B, SEC23A, SEC24D, SELENOI, SEMA3F, SEMA4A, SEMA4C, SEMA4G, SEMA5B, SEMG2, SENP3, SEPTIN10, SERAC1, SERINC2, SESN1, SESN2, SETBP1, SETD2, SETD5, SETX, SF1, SF3A2, SF3B1, SF3B2, SFPQ, SFSWAP, SGIP1, SGSM3, SGTA, SH2B2, SH3BP1, SH3BP2, SH3D19, SH3PXD2A, SH3TC1, SH3YL1, SHANK1, SHANK3, SHPRH, SIGLEC1, SIGLEC5, SIN3A, SIN3B, SIPA1L3, SIX2, SKA3, SKI, SLC12A3, SLC12A4, SLC12A9, SLC13A2, SLC15A2, SLC16A10, SLC16A9, SLC17A1, SLC17A3, SLC1A4, SLC22A11, SLC22A23, SLC22A24, SLC22A6, SLC24A3, SLC25A13, SLC25A22, SLC25A28, SLC25A29, SLC26A1, SLC26A11, SLC26A7, SLC29A1, SLC2A7, SLC2A9, SLC34A1, SLC35C1, SLC35E1, SLC35G6, SLC35H1, SLC39A12, SLC39A5, SLC3A1, SLC4A11, SLC4A2, SLC4A4, SLC4A5, SLC5A1, SLC5A8, SLC67A1, SLC6A1, SLC6A12, SLC6A13, SLC6A3, SLC6A4, SLC6A5, SLC6A7, SLC8A2, SLC9C2, SLCO1B3, SLCO1C1, SLFN13, SLFN14, SLFN5, SLITRK5, SLMAP, SLX4, SLX4IP, SMAD4, SMAD6, SMAP2, SMARCA2, SMARCA4, SMARCA5, SMARCC1, SMARCC2, SMARCE1, SMC1A, SMC3, SMC4, SMC6, SMCHD1, SMG6, SMG7, SMG8, SMPD1, SMPD4, SMURF1, SMYD1, SNAP29, SNAPC3, SNAPC5, SNCAIP, SND1, SNRNP200, SNRNP70, SNTG1, SNTN, SNX13, SNX19, SNX21, SNX5, SOAT1, SOBP, SOHLH2, SOX9, SP110, SP2, SP3, SP7, SPAG17, SPAG9, SPANXD, SPDYC, SPDYE4, SPECC1, SPEG, SPEN, SPG11, SPNS1, SPNS3, SPON2, SPPL3, SPRED2, SPRR1A, SPSB1, SPTAN1, SPTB, SPTBN1, SPTBN2, SPTBN5, SRBD1, SRCAP, SRGAP2, SRPK2, SRPRA, SRRM2, SRRM3, SRSF11, SRSF6, SSC5D, SSR2, SSRP1, ST13, ST14, ST3GAL3, ST7, ST7L, STAB1, STARD4, STAT2, STAT5A, STAU2, STEAP4, STK31, STK36, STMN4, STOX2, STRIP2, STRN, STRN3, STT3A, STXBP1, STXBP3, SUCLG2, SUFU, SUGT1, SULT1A4, SUPT16H, SUPT3H, SUZ12, SV2A, SV2C, SVIL, SWAP70, SYMPK, SYNE1, SYNGAP1, SYNGR2, SYNJ1, SYNRG, SYT1, SYT14, SYT7, SZT2, TAAR5, TACO1, TAF1, TAF9, TANC2, TAOK1, TAOK2, TAOK3, TATDN2, TBATA, TBC1D10C, TBC1D2, TBC1D22B, TBC1D23, TBC1D28, TBC1D2B, TBC1D3, TBC1D31, TBC1D3B, TBC1D3F, TBC1D8, TBCB, TBK1, TBL3, TBR1, TBX4, TCERG1L, TCF20, TCF7L1, TCF7L2, TCHH, TCL1B, TCN2, TCOF1, TCP11L1, TCTN2, TCTN3, TDRD10, TEAD1, TECTA, TEFM, TEKT3, TENM3, TENT2, TENT4B, TERF2, TERT, TET1, TET2, TEX10, TEX15, TEX2, TFAP2C, TFAP4, TFEB, TFIP11, TFR2, TGM1, TH, THBS1, THRAP3, THSD4, THSD7A, TIAL1, TICAM2, TIMELESS, TLE1, TLE2, TLE4, TLK1, TLN1, TLN2, TLR10, TLR2, TLR4, TM4SF19, TM9SF4, TMED7-TICAM2, TMEM102, TMEM131L, TMEM132C, TMEM178A, TMEM201, TMEM38B, TMEM39B, TMEM41A, TMEM42, TMEM86B, TMEM94, TMF1, TMIE, TMPRSS11D, TMPRSS6, TMTC1, TNFRSF10C, TNFRSF8, TNFSF14, TNIK, TNK2, TNKS, TNPO3, TNRC18, TNRC6A, TNRC6B, TNS2, TNXB, TOGARAM1, TOP1, TOP1MT, TOPORS, TP53BP1, TPBG, TPP2, TPR, TPTE, TPTE2, TRAF4, TRAF6, TRAF7, TRAK1, TRAPPC10, TRAPPC11, TRAPPC14, TRAPPC9, TRDMT1, TREH, TRIM23, TRIM37, TRIM6, TRIM77, TRIO, TRIP11, TRIP12, TRPC4, TRPM1, TRPM4, TRPM6, TRPM7, TRPV4, TRRAP, TRUB1, TSC2, TSGA10, TSLIG3B, TSPAN10, TSR1, TTC14, TTC21A, TTC23, TTC34, TTC39A, TTF1, TTF2, TTK, TTLL3, TTLL5, TTN, TUBA1A, TUBA3C, TUBB4B, TUBG1, TUBGCP2, TUBGCP4, TUBGCP5, TUSC2, TUT7, TWF1, TXNDC16, TXNDC2, TXNDC5, TXNRD1, TYW5, UBAP2, UBE2N, UBE2R2, UBE3A, UBE3C, UBE4A, UBN2, UBQLN3, UBR2, UBR4, UBR5, UBXN10, UBXN2A, UBXN6, UCMA, UEVLD, UGCG, UGGT1, UGGT2, UGT1A1, UGT2B10, UGT3A1, UIMC1, ULBP2, UNC45B, UNC5B, UNC5D, UNC80, UPF3A, UQCRC2, USF3, USH2A, USHBP1, USP21, USP24, USP28, USP45, USP46, USP7, UTP14C, UTP20, UTP6, UVSSA, VANGL2, VARS1, VAV3, VCAM1, VCPIP1, VEGFA, VEZF1, VIL1, VKORC1L1, VPS11, VPS13A, VPS13D, VPS18, VPS25, VPS35, VPS35L, VPS39, VPS4A, VPS54, VPS8, VSTM2A, VWA5B1, VWA8, VWF, WDFY3, WDFY4, WDHD1, WDR17, WDR26, WDR27, WDR33, WDR37, WDR4, WDR75, WDR76, WDR81, WDR87, WDR88, WFS1, WHR1, WIPI2, WNK4, WNT9B, WRNIP1, XAB2, XIRP1, XIRP2, XPO1, XPO5, XRCC5, XRN2, XYLT1, XYLT2, YBX3, YLPM1, YTHDC2, YWHAG, YWHAZ, ZAN, ZAP70, ZBED11, ZBED8, ZBTB17, ZBTB21, ZBTB38, ZBTB40, ZBTB41, ZBTB49, ZBTB5, ZC3H11A, ZC3H14, ZC3H4, ZDBF2, ZDHHC11B, ZDHHC2, ZDHHC22, ZDHHC7, ZDHHC8, ZFAND5, ZFHX3, ZFP69, ZFPM2, ZFR, ZFYVE26, ZFYVE9, ZHX3, ZKSCAN4, ZKSCAN5, ZMAT5, ZMYM3, ZMYND11, ZNF106, ZNF215, ZNF219, ZNF250, ZNF253, ZNF268, ZNF276, ZNF280B, ZNF280D, ZNF318, ZNF32, ZNF366, ZNF382, ZNF404, ZNF407, ZNF419, ZNF420, ZNF423, ZNF438, ZNF44, ZNF441, ZNF445, ZNF451, ZNF454, ZNF460, ZNF462, ZNF546, ZNF555, ZNF559, ZNF568, ZNF574, ZNF576, ZNF585A, ZNF596, ZNF598, ZNF615, ZNF638, ZNF648, ZNF665, ZNF678, ZNF697, ZNF76, ZNF766, ZNF77, ZNF774, ZNF777, ZNF778, ZNF786, ZNF799, ZNF804A, ZNF804B, ZNF83, ZNF839, ZNF853, ZNF860, ZNF862, ZNF98, ZNHIT6, ZRANB3, ZSCAN21, ZSCAN30, ZSCAN4, ZSWIM1, ZSWIM2, ZYX
Column: 41598_2020_79412_MOESM1_ESM.xlsx-supplementary_table_3-Unnamed_5
Caption: damaging by SIFT and variants with CADD score > 20 (Additional file 1; Table **S1**)  Supplementary Information 1

Genes (421): ABCA13, ABCB11, ABHD5, ABTB2, ACOX3, ACSM1, ACTB, ADD3, ADGRD1, ADGRL3, AFF4, AGPAT4, AGTPBP1, AHNAK2, ALOX12, ALPK1, ANGPTL3, ANKAR, ANPEP, AOPEP, APCS, APOB, ARHGAP32, ARHGEF3, ARID3B, ARPC1B, ASAP3, ATG14, ATOSA, ATP13A3, ATP13A5, ATP5MC1, ATP8B1, ATP8B2, BAP1, BAZ1A, BAZ2B, BCAR3, BCAT2, BLTP3B, BRD10, BRD9, BTNL9, C11orf42, CAMK4, CAPN1, CASR, CBFA2T3, CCDC14, CCDC15, CCDC74A, CCNT2, CD19, CD248, CDH3, CELF2, CENPN, CEP57L1, CEP83, CERKL, CFAP77, CHTOP, CLDN12, CLEC18B, CLHC1, CNOT3, CNTN1, CNTN5, COL6A3, COLGALT1, CORO2A, CRIP3, CRYAA, CTAGE1, CYTH4, DCHS2, DCLRE1C, DDX17, DDX25, DDX6, DGKD, DIP2B, DIRAS2, DISP1, DNAH10, DNAH5, DNMBP, DOCK9, DYNC2H1, EBF2, ECT2, EDC3, EDNRB, ENTREP1, EPB41L3, EPHA5, EPHA7, EQTN, ERBIN, ESYT1, FADS3, FAM133B, FAM20B, FBXL12, FER1L6, FGD3, FGFR3, FKBP6, FLG, FLNB, FNDC1, FOXD1, FREM2, FUT9, FZD10, GART, GBA2, GCNT2, GGN, GGT7, GIMAP8, GK5, GLI2, GNA11, GPR156, GRIK1, GRIN2B, GRK2, H3C8, H4C9, HAPSTR1, HAS2, HDAC7, HEATR5B, HECW1, HELZ2, HERC2, HHIPL2, HIVEP2, HLA-DQA2, HNRNPK, HROB, IAH1, IFI44L, IFI6, IFT57, IL7, INMT, INPP4A, IPO4, IRAK2, ITGA2, ITSN2, IZUMO1, JCAD, JMJD1C, KCTD16, KDM4A, KDM5B, KIF16B, KIF21B, KIRREL1, KLF11, KLHL7, KLK9, KMT2D, KMT2E, KRABD2, KRT24, KRT38, KRT85, LAMA1, LAMA2, LAMC2, LCOR, LIN9, LMTK2, LNX2, LRBA, LRP2, LRP5, LRRC61, LRTOMT, LSS, MACC1, MACF1, MADCAM1, MADD, MAML2, MAP9, MAPK9, MBD5, MCM3AP, MCPH1, MED13L, MEF2D, MELTF, MEPCE, MICAL2, MKNK2, MLIP, MMP15, MMP25, MOV10, MPEG1, MPZL1, MRPS27, MRTFB, MSTO1, MTERF1, MUC12, MUC16, MUC5B, MUSK, MYCBP2, MYCBPAP, MYO18A, MYO1H, MYO7B, NAT10, NBPF1, NCOA2, NCOR2, NDC80, NDUFAF7, NDUFV3, NEB, NEFH, NELL1, NFE2L1, NLRP7, NNMT, NOS1, NPY5R, NRF1, NUMA1, NUP155, OGFR, OLFM3, OLFML2A, OPLAH, OR1F1, OR2W3, OR6C2, OR6M1, ORC4, OTUB1, PACS1, PCDH7, PCLO, PCNX3, PCSK7, PDE4DIP, PDLIM4, PDXDC1, PHC3, PHLDB1, PI4K2A, PIK3R6, PITPNM1, PITPNM3, PJA2, PLA2G12B, PLCH1, PLEKHA4, PLEKHA7, PLXNA4, POC5, POSTN, PPFIA1, PPP4R4, PRELP, PRPF40B, PTH1R, PTPN13, PTPRU, PTRH2, PVRIG, QKI, RAB3GAP2, RABEP1, RALGAPB, RANBP2, RBM26, RECK, REDIC1, RERE, RGSL1, RHOBTB2, RIC1, RILPL2, RMND1, RNF20, RNF40, ROCK2, RPH3AL, RPL3, RRP1, RSPH4A, RTCB, RUSC2, SALL4, SAMD8, SAMD9L, SAMM50, SBF1, SBNO2, SBSN, SCAPER, SCN2A, SCNN1D, SCO1, SCYL1, SCYL2, SDK1, SELENBP1, SELENON, SERBP1, SERPINA4, SET, SFN, SGTB, SHANK2, SIRPB1, SLAMF6, SLC22A23, SLC23A3, SLC24A1, SLC24A3, SLC4A4, SLC6A3, SLFN12L, SMTNL1, SNAPC4, SNED1, SOAT1, SPAG5, SPATA31D1, SPHKAP, SPICE1, SPRYD3, SPTA1, SPTBN4, SPTY2D1, SRCAP, SRRM5, ST8SIA2, STARD9, STIP1, STPG2, SYT4, TACSTD2, TASOR2, TBC1D1, TBCE, TCP11, TENM2, TEX2, THAP12, THAP9, THBS4, THRA, TM9SF4, TMCO4, TMEM100, TMEM151B, TMEM170B, TMEM235, TMEM258, TMEM260, TMEM39A, TNIK, TNRC6A, TNS1, TPCN1, TRABD, TRAM1L1, TRIP4, TRPS1, TSC2, TTC27, TUBB3, TYK2, UBC, UBE4B, UBR2, UBR4, UGP2, ULBP1, UPF1, USP35, USP47, USP5, VCP, VCPKMT, VPS13B, VPS13D, VWDE, WDR25, WWC2, XRCC5, XRN1, YIF1A, ZBBX, ZFR2, ZMYND8, ZNF138, ZNF2, ZNF229, ZNF345, ZNF354A, ZNF384, ZNF385D, ZNF423, ZNF560, ZNF594, ZNF627, ZNF750, ZNF830, ZSWIM4, ZYG11A
Column: 41598_2020_79412_MOESM1_ESM.xlsx-supplementary_table_4-Unnamed_4
Caption: damaging by SIFT and variants with CADD score > 20 (Additional file 1; Table **S1**)  Supplementary Information 1

Paper: PMC7801448 (part 2 of 3)
